Paper: PMC12317611
Source: Rummagene, which extracts columns of genes from supplementary tables. Genes are given as human symbols even where the study used another organism, and not in the table's order.

Column: 12933_2025_2847_MOESM2_ESM.xlsx-Supplementary_Table_1-Supplementary_Table_1_Heritability_estimates_for_1_715_proteins_derived_from_GCTA_analysis
Genes (1712): ABO IL12RB1 LY6D HRG RBP1 RBM17 FNDC1 AHNAK2 TRAF2 HGF KLK14 NFATC1 ECE1 PLB1 RABEP1 OMP ADGRE2 SPINK1 PER3 DPEP1 PTPRH LILRA5 PLXNA4 BCAT1 ICOSLG FXN GM2A IL17D IGFBP1 CD80 PSTPIP2 A1BG ICAM5 PXN USP8 FCRL3 LYVE1 VWA1 C3 SERPINB8 MSR1 GALNT10 CDH3 DNER SPARCL1 CLEC4A IFNAR1 GP1BA PECR EPHB4 GIT1 CDHR5 GIMAP7 DECR1 CTSB PNLIPRP1 SCGB3A2 GPHA2 OBP2B ELOA TSPAN8 FAS CA12 SPON2 BGLAP CBS PNMA1 ITGAL CD22 FOXO1 THBS4 ENPEP SORCS2 MEGF11 ALCAM PSAP NCAM1 SCG2 CEBPB TNFRSF10B GFRAL NPL IL10RB ASAH2 COL5A1 TXNDC5 EDN1 RABEPK LAYN PPP1R14A RARRES2 CCL23 KIRREL2 HYOU1 BCL2L15 SIGLEC8 PKD1 TSPYL1 FCRL6 GIPC3 MMP1 PON2 TFF2 TNFRSF13C SKAP1 CTSO MDGA1 MGMT KRT5 IL33R FN1 EFCAB14 CEP170 NHERF1 PODXL2 CYB5R2 MCEE SCAMP3 CDNF CD101 PTPRB SOD2 IL6ST CX3CL1 PEPD FABP9 DKK4 GKN1 ENPP7 SERPINB1 PIBF1 EPHB6 C1QA EPHA2 CLEC6A AFM LRPAP1 PLXDC2 CLEC4D ZBTB16 PRSS8 S100A4 KYAT1 MYOC FRZB ENPP2 FABP2 CLEC1A SLAMF6 OXT IL1R2 TNFRSF1A CDKN1A TGFBR3 RSPO1 FCAR SELL ALPP CTSD TADA3 UNC5D CXCL12 APOC1 PTPRM PAEP F3 FHIT CD7 SOST STAT2 RSPO3 GPIHBP1 DPP4 LTB TYMP VWF RARRES1 DSG2 IL36G RAB2B HMOX2 VMO1 PARD3 CD28 TMED8 IL17C MICALL2 LILRA2 ARHGEF10 RGMA PDIA3 SLC39A14 TNFRSF1B TEK LHPP MEGF9 MMP10 GFRA1 IL17RB ERP44 QDPR ANGPTL2 WIF1 HNMT FLT4 DAPK2 F2R CLEC14A IL36R LRIG1 TREML2 PRSS22 TNFAIP8 ACAN OMG LTBR ADGRG1 MTHFD2 AIF1 SLURP1 PALM2AKAP2 RBPMS2 SH3GLB2 CA2 TFF1 MSTN CAT GUSB CCL17 PTPRR TNIP1 ROBO1 AMBP FGA MINDY1 TMPRSS15 MINK1 GAS6 KLRK1 GRHPR SUSD5 CCT5 IGDCC4 GCHFR PTH1R KIAA0319 CD248 OMD HSPB1 ADAM8 CD33 MOG CCL15 CLEC10A ROBO2 AXL DAPP1 DSG4 NCR1 CNTN2 ASPSCR1 CNTN4 AMY2A F13B MTUS1 PGD ACYP1 SERPINA5 CD83 PSME2 CLEC5A ARHGEF5 ASGR2 HSD17B14 FAM3C REG1A BCR SCLY GAL ITGA5 FAM13A SPRR3 CD226 FBP1 TEX101 CA13 IL32 HGFAC KAZALD1 NRCAM SFTPA2 EDAR BCAM C1R FCGR2A GALNT7 HEG1 SPINT1 SHBG FAM3D ARHGAP45 KLRD1 MCAM KLK10 NTRK3 PARP1 PTPRK BCAN DDAH1 TINAGL1 HLA-DRA CETN3 CLIP2 NFU1 IMMT CDH1 HAVCR2 WASF1 HSBP1 NPTX1 CD69 APPL2 FGF21 OPTC WFDC12 TGFB1 GFRA3 ATOX1 CCL25 ST6GAL1 ANGPTL4 PDZK1 GZMA PLA2G15 CD207 SULT2A1 C4BPB MAPKAPK2 NID2 GHR SH3BP1 CD300A MAMDC4 EIF2AK2 FAM3B PDGFRA SGSH MCEMP1 NMI TNFRSF11A CD40 HCLS1 FOLR1 BPIFA2 F11R THBD REG4 ROR1 LZTFL1 PCBD1 SUMF2 SCARB2 IGSF3 PCSK9 CTSF WWP2 LCAT NFKBIE ANXA2 MUC16 AOC3 MAN2B2 ANGPTL3 CCL5 PSMD9 ARL2BP CCL21 MIA C5 COQ7 DLK1 TNFSF8 ZFYVE19 GSR RTN4IP1 CRYGD CPQ DPEP2 ERBB2 SPINK2 GSTT2B PODXL FCER2 ITGA2 ACP5 HEXIM1 RIGI RNASE1 PTK7 ATRN SERPING1 BPIFB2 KLK13 IL16 NPHS1 VTI1A CEACAM20 CD244 OSMR ABHD14B CTSE CPPED1 SERPINA3 TRIM40 ACOX1 ENO3 NUDT5 IGFBP3 NAAA CARHSP1 AGRN CXCL8 SCRN1 ADGRE5 VIT SH2B3 CSF3 KHK UMOD CALCA C1QTNF5 CES3 TFRC DNAJC6 JAM3 ITGBL1 RAB44 ADAMTSL2 EFNA1 MYO6 MMP3 ACADSB TREM2 SIGLEC5 TLR4 BMPER AMN ITGB7 TOP2B RALB LPL NPPB ANXA3 TNFRSF17 FAM20A PRDX6 KIR2DS4 GNPDA2 CHAD GGT5 CSF2 CLSTN2 PDE5A VSTM2L QSOX1 EIF5 BTN3A2 ECHDC3 PRCP GSTA1 CPB2 PROC CLEC1B PRDX3 GAS2 CD86 CA3 TTR TMEM132A VSIR CES1 MLN TIMP2 PCOLCE COL24A1 GFRA2 SNX2 DPP6 F11 FTCD CFHR5 LY9 DCBLD2 LYPD3 TOR1AIP1 EFEMP1 FGF2 CFI CCL26 VNN1 PSG1 ADAM12 SCT IGSF21 CD27 CANT1 RNF149 ADA B2M ISLR2 STC2 CDSN SEMA3G APCS B4GAT1 VSIG2 CD38 SEL1L CXCL17 FURIN IL19 SFRP1 TBC1D17 APOD DCC CD300C HBQ1 TBCC CPM ICAM1 MECR PCDH7 TNFSF10 VEGFA ARHGAP25 GLRX C1RL CDH15 CLEC4M GSN RPA2 MGLL HMCN2 SLAMF7 CXCL16 PON3 PIK3AP1 PCDH1 NHLRC3 PDIA4 PZP PDCD5 PADI2 BRSK2 GRK5 IDI2 RABGAP1L LILRB1 AHSG CNTN5 CPA4 DDT SELENOP TCN1 LCN2 NOTCH1 DOK2 TRIM21 SERPINE2 MAP2 CST6 LRG1 RNASE4 TPK1 DSG3 FCRLB REG1B VASH1 HAVCR1 VNN2 ADAMTS4 GGCT HPCAL1 GMPR FAP ATP6V1G2 BPIFB1 C2CD2L CA5A CD276 NPTXR PTN NPTX2 SERPINI2 SERPINB9 HEBP1 FCN1 IL17RA CHAC2 FUT8 DPP10 ROBO4 KLK4 TRDMT1 CTBS EHBP1 LCN15 SUSD4 ACTA2 CRTAM WFIKKN2 OSM ASGR1 SEMA4D TGFA PKD2 FUOM VEGFC ADGRB3 CXCL6 GLRX5 PLCB2 MAPK9 CEACAM6 FKBP1B PTPRN2 ICAM3 RET PROK1 CRHBP DCN SIRPA INHBB EREG WARS1 FSTL3 BSG CDH17 EPHX2 CSTB MATN3 NELL2 UXS1 PRC1 ARSA MPI SCGB1A1 BST1 LMOD1 ALDH1A1 TLR1 CHMP1A CD300LG OSCAR NCS1 FADD SCARF2 GZMH PRTFDC1 NAGK SPTLC1 CFB CDC27 PPCDC KLK8 PLTP SPINK4 SEZ6L LRRC37A2 HYAL1 SNAP25 PVALB BTN2A1 LILRB4 ADAMTS8 LAMB1 VAMP8 PDCD1 LIFR SIGLEC7 PFKFB2 PTX3 YES1 LTA4H SIGLEC6 TPSAB1 AKR7L CCL28 CD177 AHCY CLIC5 PHYKPL SMOC2 ADH1B SERPINA11 NT5C3A RIDA ACY3 SLAMF8 ADAMTS15 TNFSF13 TYRP1 ANGPTL7 PCSK7 APOM PVR MPO NFKB1 NUCB2 ERN1 AKT3 SWAP70 ORM1 CRISP2 ERMAP ADAM22 GCNT1 TNXB HIP1R GRP NCAN BAIAP2 FGFR2 CA9 APEX1 CHCHD10 GZMB TREH FSHB GLT8D2 SORT1 LPO ADIPOQ SFRP4 ANGPT2 SMPD1 TNFRSF9 RNASE6 NOTCH3 PRSS27 COL2A1 ULBP2 GDF15 ARB2A GRIK2 IL22 NELL1 ENO1 AP1G2 VSIG10L REN INPP1 PALM CNTNAP2 LUZP2 SPESP1 ACAA1 LTA SAMD9L LILRB2 KLK11 HSDL2 PAPPA PKN3 GART ARG2 NSFL1C CST3 PMVK HS6ST1 LEFTY2 SEZ6L2 NAGA PRTG CBLN4 NINJ1 ECHS1 PDCD1LG2 IL2RA LAMP1 HPGDS EIF2AK3 IL18BP TP73 CD72 PI16 CD14 PRELP ITIH1 CD1C SCG3 CDHR2 PROCR BMP10 ATXN10 ENDOU PGLYRP4 EVI5 TP53BP1 GLB1 SMOC1 UROS DPY30 TMPRSS5 TRIM25 NFASC ITGB6 CA6 PHACTR2 DNAJB1 PSCA ADM ECM1 IL17F IGFBP6 YOD1 SERPIND1 FGFBP3 DTD1 INSL5 ICAM4 TACC3 MUC2 DRC8 F2 HSPA2 TNFSF12 MOCS2 ARSB LIPF MDH1 CLMP COL6A3 CD5L TNFSF13B NOS2 LACTB2 GGT1 TNR UBE2L6 TBC1D23 ENAH CCL13 PACS2 AAMDC BLVRB B4GALT1 S100A12 RBP7 CRIP2 KYNU MEPE GP6 TIE1 CLEC3B PROS1 SERPINF1 LRRC38 AREG PTGDS TIMD4 CSF2RB MELTF VASN LGALS8 NTF3 WFIKKN1 BTC TNFRSF14 MMP7 CCL8 FST CHGB APP PI3 CLEC12A THTPA POSTN C7 MSLN APOBR MFGE8 CPVL IL4R CD59 ADAMTS16 TNFRSF10C COCH NOS3 KLB EPCAM ARFIP1 CEACAM16 KLK7 EPHA1 TNFSF14 CACNB3 PTPRF CALB1 CASP9 SERPINA6 GALNT5 KRT8 CEP85 CXCL10 CSF1 PLXNB2 RAPGEF2 TBCA FBN2 TMEM106A LGALS9 FKBPL TIMM10 ATXN3 SERPINB6 ITIH4 TAB2 CD209 VWC2L PKLR C9 APOA4 CFH GPR37 CELA2A MANSC1 WNT9A CALCOCO1 SERPINA9 NPC2 NFE2 SUSD1 IL1RAP TNFRSF12A APOH VCAN GSTP1 TGM2 BST2 DYNLT1 CD79B REEP4 PRDX1 CD200 XCL1 CHL1 ACP1 NOTCH2 CES2 MILR1 TFAP2A KCTD5 SSC4D STC1 CCL14 CDON AIF1L ADAMTSL4 CREG1 CTSL TALDO1 SPAG1 CDA CDH2 IL31RA CXCL11 KRT19 VTCN1 CD55 MARCO PRKG1 SLAMF1 NXPH3 HMBS PDGFRB PLA2G2A EHD3 GALNT2 S100A14 AGT AFAP1 TFPI TLR3 LAMP3 KDR C8B MUC13 WFDC2 MMP9 BLMH MDK PDIA5 DNM1 CRYZL1 CASP10 HAGH CCL7 KLRF1 NRP2 NOMO1 SLIT2 DPP7 ESM1 LXN PADI4 EDDM3B DRAXIN ACY1 WFDC1 MEGF10 SUGP1 NAPRT IGFBPL1 SELE GIMAP8 VAV3 EPPK1 HSPG2 AGR2 ANKMY2 CCDC134 HDDC2 CD36 ITGB2 MAN1A2 GPNMB NADK THBS2 NCR3LG1 M6PR FLT1 CENPF FCRL2 CTRL SHISA5 SNAP29 MVK MTIF3 CD48 MMP13 NIT1 CASP8 IDUA DPT TNFRSF4 OLFM4 SPARC CKAP4 GPA33 CALCB TNFRSF19 IGFBP4 GNPDA1 DXO PON1 CXCL3 RNASE10 TST NEXN EGLN1 SCN4B CLSPN EDIL3 SERPINA12 AHSP TACSTD2 ADAMTSL5 MXRA8 ENTPD6 TNFRSF11B MRI1 CHCHD6 PMM2 IGFBP2 ITGAM ADGRD1 ADH4 CD4 C1S ACRBP CSPG4 TNN CD5 PLG B3GNT7 SCPEP1 ADAM15 IL6R WASHC3 IL15RA FABP4 ALDH5A1 DKK3 FSTL1 LILRA6 SMPDL3A ACADM SDC1 TCL1A RECK MBL2 MCFD2 PRAP1 AMPD3 PINLYP RLN2 HRC GUCA2A IDO1 IGSF8 OSTN SAA4 SPOCK1 SPON1 FGFR4 THOP1 IL10 ENTPD2 CD200R1 APOE TCN2 TYRO3 PTGR1 APOL1 APRT CLGN ADAMTS13 ANXA5 C1QTNF1 SNED1 GORASP2 CDH5 TG HMOX1 LRP11 CILP STK4 SPINK8 CASP3 CCDC80 GHRL IL1RN INPP5D CD8A MAX BTN1A1 SCARF1 GALNT3 TIMP4 CDCP1 PLAU ENPP5 SCGN IFNL1 CFD EBAG9 DSC2 ACE OGN PCDHB15 PRRT3 JAM2 CA14 KIR2DL3 SMAD3 AMIGO2 CLEC4G TIMP3 VWC2 KLK1 PILRA ARG1 COMP SUSD2 SCRG1 MRC1 ITPA CNP RBP2 PLAT PNLIPRP2 LPCAT2 SPINT2 SPINK6 ENPP6 GSTA3 BANK1 FCER1A DKKL1 GC ITGA11 RASSF2 CLEC4C PRG3 CD164 GLO1 COL4A1 IL22RA1 COL18A1 RAD23B NUB1 EPHA4 SORD C1QTNF9 PRR4 EGF PYY NAP1L4 SERPINA4 GBP2 NHERF2 NEO1 MASP1 CLEC7A ASAH1 MEP1B CRIM1 RNASEH2A IL10RA CXADR CRELD1 SIGLEC10 CPA2 IQGAP2 ADAM9 LDLR CPOX SIGLEC1 CXCL9 HS1BP3 PPP1R14D S100A11 CD302 PDZD2 PCDH17 GNLY CD163 PLEKHO1 NBL1 CLSTN3 CD109 KLKB1 NAGPA SPINK5 CCL2 PGLYRP1 MATN2 ELN CST1 CXCL1 DCTPP1 FGFBP1 TCTN3 PLA2G4A GMPR2 PLXDC1 HDGF APBB1IP PEAR1 LSP1 IFNGR1 FOLR2 COL15A1 SIAE LGALS1 CCL4 IL5RA FXYD5 MSRA TPSD1 GPRC5C TNF BIN2 RBP5 SDK2 RWDD1 AGXT VAT1 AMBN CLUL1 SEZ6 ANXA4 IFNLR1 EIF4G3 CCL11 TNFRSF13B OLR1 SERPINI1 PARK7 SDC4 HPSE S100P TPP1 ECI2 PTPRZ1 MAVS FCGR3B DDR1 IGF2R THY1 NUMB RELT CD34 PPP1R12A SERPINE1 KLRB1 ITGA6 CRACR2A RRM2B MTHFSD REG3G PTPRS KIR3DL1 FASLG SLITRK1 SHMT1 EFNA4 ANPEP CEACAM5 ENO2 ART3 TRIM26 DTX3 NT5C CEP112 FBLN2 TNFRSF8 POMC CR2 SCARA5 CR1 CA1 VSIG10 BCHE TNFRSF6B TGFB2 LECT2 PLA2G10 IPCEF1 RGMB DNAJA4 TPPP3 GBP4 C2 PCDH9 MAP4K5 CD84 CHGA SPRED2 CST5 ICAM2 GSTM4 PIGR TEF HSPB6 DNMBP PLAUR LCP1 TRIM58 THSD1 SEMA3F GGACT CPB1 PRG2 ADGRE1 CCL18 GIPC2 CC2D1A SBSN RBKS FGL1 CRELD2 CAPG STAB2 IL20RB TTF2 KLK6 CNDP1 ASPN AZU1 PRDX5 SETMAR FIS1 BOC MANSC4 OCLN SELP IFNGR2 SDCCAG8 GP2 CGREF1 QPCT CTRC PLIN3 DNAJB6 MFAP4 CCL22 LONP1 FAM171B ITGAV CCL27 NID1 LGALS3 CNTN3 DDC TDRKH CD160 DBNL ITGB5 CRYBB1 LYZL2 CASP1 NCAM2 VSNL1 VCAM1 PRDX2 CELA3A MMP12 VGF CELSR2 CXCL14 BOLA1 OPLAH SIGLEC9 LEPR PIK3IP1 LGMN MEP1A CPXM1 CACYBP STX7 MET LPA DNPH1 MERTK CPXM2 PENK AGER LAIR2 PTPRC IL12B PGLYRP2 STXBP1 DBI GOLGA3 APOF SAT2 PBLD PSRC1 FCN2 CD6 CTHRC1 CEACAM19 TNFRSF21 ERBB4 CRKL LTBP3 DBH NECTIN2 LRIG3 DNAJC21 NUDT16 PRND TWF2 PRKAB1 FES GP5 LRRN1 AGRP TRIM5 EGFL7 GBP1 MPHOSPH8 NUDT2 FCAMR NRP1 DAG1 LRRC25 SESTD1 MYOM3 CTSS F10 AMY2B PXDNL PF4 CD46 CYTL1 F7 FUCA1 AFP NT5E COLEC12 DKK1 TXNDC15 INSL4 TP53I3 COL28A1 ADD1 FCRL1 SV2A LBP ENTPD5 FGF23 CCL24 MZB1 CDHR1 IGSF9 PAMR1 INHBC SLC39A5 PYDC1 EGFR ESYT2 CAPS CSF1R NOS1 CDH23 FKBP7 EPS8L2 CNTN1 IGFBP7 PTS TFPI2 TGOLN2 TNFRSF10A CCS ERBB3 COL9A1 PRSS53 TPMT MAD1L1 EXTL1 SAXO6 IL1R1 CSF3R YAP1 LTBP2 TNC IL7R SFTPA1 KITLG RETN IL7 ENG CCDC50 CTSV SEMA7A PSAPL1 AOC1 CPE MFAP5 PCDH12 LY75 FGR LRRFIP1 SERPINH1 SLITRK6 DHRS4L2 LGALS3BP SCGB3A1 GPC5 FCGR2B LAIR1 BMP6 CDH6 GGH CD70 LAMA4 FGF5 KIT CLEC11A CCL3 CLPS LIF IMPA1 VEGFB CKB CHMP6 CHLSN CA4 RTBDN IFIT3 CTSZ SPRY2 ST3GAL1 NPY AHNAK LILRB5 REG3A VSTM1 ACP6 USP28 GFAP ITIH3 SNCG CEACAM8 PRTN3 CD300E CD300LF SFTPD C2orf69 CXCL5 TMPRSS11D LGALS4 GRN GPC1 SULT1A1 CRIPTO CEACAM1 MITD1 CRYM FKBP5 PM20D1 DLL1 ANG CRH GDNF ISM1 FLRT2 RHOC PGF DBN1 CRISP3 RNASET2 CTSH CTSC CD274 HS3ST3B1 C1QL2 IL18 CRTAC1 FABP1 SELPLG CD164L2 NME3 DSCAM SERPINF2 WASF3 S100A13 CD58 IL18R1 ANGPTL1 CHI3L1 CHIT1 ACVRL1 SPP1 ESAM TMEM25 EZR CPA1 SNX15 TGFBI EPO FETUB PILRB ASRGL1 CASP7 DDHD2 KLK12 PLA2G7 PAM CAMKK1 RNF5 COMMD1 SIRPB1 CTRB1 COMT MYOM2 ADAM23 ATRAID CNPY4 FLT3 EFHD1 SSC5D AARSD1 TNFSF11 TFF3 TF LAG3 MAMDC2 MIF IFI30 HSPA1A DCXR NECTIN4 FGFBP2 RNASE3 FCRL5 CRNN SLC16A1 KLK15 BTD IGF1R KEL ALDH3A1 PSMG4 NTRK2 OGFR CD2AP SERPINA1 RTN4R ST13 MMP8 MSMB CHRDL2 NIT2 HLA-A ODAM ACHE UROD EGFLAM

Column: 12933_2025_2847_MOESM2_ESM.xlsx-Supplementary_Table_3-Unnamed_2
Genes (1678): LBP MDH1 IL22 FAM3C LPA CD48 EPHA1 CR2 RABEP1 ITGA5 GMPR SNX2 TEX101 ERBB2 MTIF3 NAPRT PIK3AP1 NHERF1 TNFRSF1A HEBP1 CASP10 PCDH1 AREG SLC16A1 PRKAB1 USP8 TNFRSF1B AARSD1 SGSH CYTL1 DBN1 CD2AP SCGB3A2 DECR1 LXN SLC39A5 ACYP1 SWAP70 CTSS APCS MILR1 PRCP NOTCH2 ENDOU CST5 PCSK7 NTF3 CD83 SDC1 NT5C3A FGA TFF1 PLCB2 MSMB B2M SLAMF6 FGF23 SNX15 MTHFD2 CCL5 CTHRC1 STC1 PALM2AKAP2 VSTM2L SELL MASP1 GGACT IL17F OGFR NXPH3 GP5 MET DSG2 HDDC2 PRELP CLSPN CARHSP1 IL22RA1 SERPINE2 HRG FLT4 OPTC ENO1 BSG APOE COQ7 TNFSF12 GNPDA2 PLIN3 ITGB5 SPINK2 CXCL10 HPCAL1 ESM1 CBS GAL ARHGAP25 TRIM5 EREG QDPR HEG1 RAPGEF2 VMO1 UXS1 ODAM ACVRL1 LGALS8 ENPP7 FAM171B HAVCR2 CSF3 DBNL CRIP2 CXCL8 CLEC7A WWP2 ST13 LIPF CTSC CRISP2 MUC16 CD79B ITGB2 HIP1R PDZK1 FAM3B GHRL NAGPA LSP1 ARG1 FABP1 AP1G2 SPINK5 CASP9 SUMF2 FAM20A PRDX3 BPIFA2 SCLY SCGN EPHA4 RTN4IP1 ITIH1 NOS2 ENTPD2 CCL8 PALM REG1A KEL GPNMB SCRN1 TALDO1 ALDH1A1 IQGAP2 CRH IGFBP4 C2CD2L APOH CA5A NELL2 LTBR DAG1 UNC5D PNLIPRP2 IL10 C2orf69 CHL1 CA1 ATOX1 VAV3 WFIKKN2 CD1C CASP7 SERPINB6 DCN PRR4 LECT2 AMPD3 CD59 TNFRSF14 PSME2 BANK1 USP28 IFNGR2 MCEMP1 DNAJB6 LONP1 DPP4 CTRB1 LAMB1 LCP1 CTSO TIMP3 CNP CEP85 CD33 CLEC14A TNC LMOD1 RNASE4 TNIP1 KLB IFIT3 GUCA2A NCS1 PSMD9 NFU1 SERPINA9 APBB1IP CD72 TBCC PTPRH UROS CCL23 HSDL2 NPY POSTN S100A13 STK4 DDT KLRF1 IL15RA CFHR5 FAM13A SERPINB1 CNTN3 VEGFA PON2 ST6GAL1 PADI4 FES MVK KLK1 MAX MSTN SCARA5 RABEPK PDCD5 COMP PNMA1 MCFD2 ASGR1 IL19 CXCL1 KLK12 ROBO1 WFDC12 ARHGEF5 RARRES1 SERPINH1 ANPEP PECR NID2 SIRPB1 DDHD2 ROR1 KLK14 TGFBR3 TGFA ARL2BP TRIM58 NRP2 ACAN PLA2G2A KLK13 TNFRSF11A VNN2 IL7R DAPP1 VAMP8 LILRA6 VWC2L DNAJC21 FBN2 KLKB1 KHK RABGAP1L PNLIPRP1 AMN F10 PARP1 PSG1 SERPING1 VEGFB CD69 RBKS HMOX2 ENG TIMD4 ESYT2 QSOX1 RGMA LCN2 NECTIN2 TMPRSS5 WFDC2 GP6 TRDMT1 ALCAM IGSF9 CD70 CTSE SEMA7A ACRBP CPA2 DSC2 GLRX5 PTPRZ1 MEPE RWDD1 DPEP1 LAIR1 DPP7 SMOC2 CHMP1A ADGRG1 HAGH SEMA4D UBE2L6 C8B CPXM2 CELA2A ANGPTL3 ISLR2 CD80 IL6ST TNFSF13B IGFBP6 FXN F11 MSRA ECHDC3 SUSD2 CD300E PCDH7 CLIP2 CXCL3 HS6ST1 GBP2 MYOM2 FCAR CD177 CRNN ARSA SPARCL1 ICAM4 ENPEP GFAP C5 MECR KLK4 IDI2 SERPINA11 APOD GALNT7 TNFRSF17 BGLAP PIK3IP1 ACOX1 PLA2G4A TP73 POMC BCAM NEXN CRYZL1 CA2 CD300LF C1RL CCL26 CCL7 PCDH9 GGH ENPP6 SERPINA6 CCL21 KIR3DL1 PLG CD101 PTN CCL2 PMVK KRT8 SPINK1 PGLYRP4 TFF2 LILRB5 GNLY ASPSCR1 PLAUR GSN GAS2 CD14 PTPRM CD4 FGF5 CST6 PAM EPHX2 CHMP6 PPP1R14A CXCL17 HS3ST3B1 PINLYP PI16 PCDH17 OMG MRC1 BMP6 DBI AHNAK2 ART3 MANSC1 PDCD1LG2 ARFIP1 CAMKK1 NCAN SORCS2 CCL11 KLRB1 GLRX EFNA4 BAIAP2 MAP4K5 MMP13 PLEKHO1 GRP CHAD SIGLEC6 SDK2 FABP2 INHBC PTPRN2 KLRD1 MERTK CALCOCO1 APEX1 VSIG10L MGLL SAA4 TNFRSF13C DDAH1 CD164L2 SELENOP VCAN CAT GSTT2B SORD TBC1D23 NOS1 RHOC IL32 SERPINB8 TIMP2 SERPINI2 KYNU LAMA4 ASPN RASSF2 CDCP1 FNDC1 PGF VSIR PENK CACNB3 BCAT1 FSTL3 NCR3LG1 FOLR2 CRIM1 FCN2 CLMP VASN CDH1 ADH1B RBP7 CKB SAT2 LRRC37A2 CAPS DNAJA4 CPA4 SERPINA5 AFM SLURP1 INSL4 IFNLR1 CD276 VTCN1 CANT1 FOXO1 FAP CRACR2A TF RNASE10 DCTPP1 DYNLT1 HSPA2 RIDA SIGLEC7 FCGR3B SLAMF7 CRELD2 CTRL F13B SCRG1 TNFRSF19 CD7 LPCAT2 PVR CCDC50 IL10RB CYB5R2 TXNDC5 NFATC1 ECM1 ZFYVE19 ERBB4 PRDX6 CTSL GP2 WASHC3 OSM PRDX2 FGFBP1 CNTN5 ENPP2 PILRA AMIGO2 SOST FCER1A SHBG HDGF LEFTY2 FGF2 TIE1 KIR2DS4 SLITRK6 CA13 MMP7 NBL1 CLEC1A REN HSPB6 CD22 COL4A1 PM20D1 BOC DSCAM ANGPTL7 SEMA3F SMOC1 ASRGL1 GLB1 BPIFB2 ADAMTS16 MAN2B2 TNFSF13 MARCO PPP1R14D LHPP AFP IFI30 APPL2 CTSZ KYAT1 GSTA3 CD38 GGT1 PI3 IL36G SPINK4 GOLGA3 NFKB1 PCBD1 PYDC1 BST2 AGXT EHBP1 CGREF1 CLEC3B LGALS4 ELN CXCL5 MDGA1 MMP12 LTBP3 KIR2DL3 ITGAV PDIA4 PARD3 TNFRSF13B SELP LCN15 PTPRK COL9A1 FLT3 MTHFSD CCL4 SCT PRC1 LPL PLXNB2 SEZ6 THBS2 TNFSF14 NFE2 TMPRSS11D GGT5 KDR HSBP1 TP53BP1 MAPKAPK2 PRTFDC1 MIF IL17D PRSS53 TGFBI SIAE CDHR1 CNDP1 MMP10 ENPP5 AHSP C3 NPTXR TNFRSF11B EGFLAM GORASP2 B4GALT1 ABO HSPG2 SERPIND1 ADGRB3 CSTB FUOM SCARB2 SORT1 MAP2 FCAMR ACADSB ISM1 OCLN TCL1A GRHPR CCDC80 CCT5 AGRN TRAF2 FURIN TG PSRC1 RECK AMBN CDA RNASEH2A HSD17B14 SLAMF1 RSPO1 CTRC C1R SPOCK1 ASGR2 IL1R2 NUDT2 IL17RB MXRA8 ENTPD6 TMEM25 CCL17 VSIG10 GUSB TNFSF10 GPA33 CRIPTO CHIT1 TCN1 CRYM NTRK2 TCTN3 GSTP1 ASAH2 GALNT3 MFAP4 BCL2L15 DNAJB1 CHAC2 HYOU1 MEGF9 ALPP LRRFIP1 ENTPD5 TDRKH HS1BP3 GNPDA1 CCL3 ACE SERPINA1 CA4 ANGPTL4 PDGFRB LGALS3BP CD36 ACP1 MATN3 RELT BIN2 TNFAIP8 FGR ITGB6 INSL5 EDDM3B FGF21 PER3 ITPA MSR1 SOD2 MYOM3 KLK11 PSMG4 HRC APOC1 ADAM23 DNPH1 VWA1 WFIKKN1 CXCL11 MANSC4 ADAMTS4 NIT2 CXCL12 PRG2 IL7 CRKL CRISP3 PGLYRP1 CC2D1A ITGA6 RGMB ARHGAP45 COL5A1 MINK1 MTUS1 NFASC TLR1 EPHB6 PRTN3 ITGA11 CCL15 ITGB7 SPINT1 NHERF2 RNASET2 MAN1A2 FSTL1 TBCA MPHOSPH8 PDZD2 CD55 TRIM21 RNASE1 C1QL2 SH3BP1 RNASE3 CD46 IGF1R THTPA SPRY2 FCRL3 S100A4 ICAM1 TINAGL1 CPVL CTSD PPCDC CTSV CA9 GZMH LRRC25 INHBB CD302 CD6 A1BG YES1 DKK3 GDF15 TNFSF8 LTBP2 KIRREL2 GFRA1 AGT COMMD1 CLEC10A SETMAR DKK1 LAMP1 SBSN TNFRSF12A CCL25 CD200 TCN2 CEP112 VCAM1 ADA IGF2R LY75 TP53I3 HPSE CFI CLSTN3 SPINK8 CDON CSF2 GDNF RAB44 FCGR2A IL6R SCG3 ACTA2 EIF2AK3 PDE5A CLEC12A CD5 CEBPB TFF3 CD27 FCRL5 OSMR AKR7L ITGAM KLK8 COCH DHRS4L2 CSF2RB TPMT PILRB ALDH5A1 DCXR TTF2 EZR APOF CTSH PEAR1 FAS FABP9 FRZB AMY2A VWF NRCAM CEP170 FGL1 RTBDN SAMD9L HBQ1 STX7 CD86 SPARC IL33R GSTA1 CD248 CDNF CSPG4 TPPP3 EFCAB14 SMAD3 TPSD1 ADAMTSL4 NAAA PRRT3 ARG2 IFNGR1 CHCHD6 COL18A1 IFNL1 ADH4 WASF1 EVI5 PKLR TSPAN8 PGD SFTPA1 ADAM22 OSCAR VASH1 IL31RA MEGF10 ORM1 HSPB1 PMM2 CALCA JAM2 CHGA C7 GFRAL EBAG9 SAXO6 MEGF11 DRC8 ROBO4 CEACAM5 GALNT5 MICALL2 FLRT2 CCL14 AHCY MINDY1 SEMA3G SEZ6L GBP1 SDC4 EPS8L2 PTH1R SMPD1 NRP1 TLR4 CDH17 SERPINA3 CASP3 COMT CX3CL1 GRK5 PBLD C1QTNF9 CLIC5 FHIT IL10RA EFNA1 PLXNA4 EGF COL28A1 S100P PXDNL BCR IL1RAP SCGB3A1 RAD23B EFHD1 CR1 LIFR FASLG SCARF2 OXT GPIHBP1 GP1BA PTPRS EPHB4 CA3 VGF CNTNAP2 SHMT1 CNTN2 CNTN4 LZTFL1 IL17RA BMPER ACAA1 PROS1 PCSK9 PSAPL1 BCHE C1QTNF1 ADGRE1 SLIT2 FBP1 MZB1 CCL28 GIMAP7 CRHBP GRIK2 LILRB1 TMEM132A EDAR FCRL1 EIF5 SCG2 ATRN ADAM9 HMBS ERMAP NT5C HNMT PRSS8 ERBB3 CCL22 LGALS1 TEK C4BPB THOP1 QPCT CILP XCL1 CDKN1A TAB2 CRELD1 KCTD5 ITGAL TPSAB1 GPHA2 KLK6 ARB2A GMPR2 FGFBP2 ADAMTS13 CRYGD MAMDC2 CD164 TNFRSF10A ADAMTSL2 RBP2 NADK AXL VIT ATXN10 PLAT BOLA1 IGDCC4 AMBP DTD1 B4GAT1 CELSR2 LRIG1 LPO DSG3 ADAMTS15 C1S CEACAM19 REG4 TGFB2 KLK15 PAPPA IL17C CST1 TTR ASAH1 DPEP2 MEP1B DPY30 DKK4 DKKL1 LUZP2 TNFRSF21 CD160 ENAH VWC2 SCGB1A1 TMPRSS15 B3GNT7 APOA4 SKAP1 SLC39A14 RNASE6 GALNT10 EXTL1 GAS6 GRN ADGRD1 CPB2 FGFBP3 PROK1 DLL1 PDCD1 GLT8D2 TMEM106A IL2RA IL12RB1 CEACAM6 SUSD1 ADGRE2 TFPI2 KLRK1 CD58 CCDC134 DNMBP FCGR2B IL20RB ANXA3 CD300C C1QA ALDH3A1 CLEC5A ACY3 SERPINF1 TMED8 ELOA MUC13 DCBLD2 ADM CKAP4 ITGBL1 MAVS CHCHD10 COL15A1 STXBP1 PRDX1 REG3A ADAM8 SCARF1 SPON1 PTGDS NPTX2 BST1 SNED1 SMPDL3A CHRDL2 NCAM2 CEACAM16 OGN CAPG DTX3 KAZALD1 MUC2 CLEC4M DAPK2 CDH23 PXN ACP5 HEXIM1 CPE PLA2G15 MMP1 SIGLEC5 NECTIN4 LGMN NOTCH1 RNF149 RLN2 PON1 FGFR2 IL1RN EPO EIF2AK2 PLB1 PRDX5 ANGPTL1 AOC3 ADD1 ECE1 LEPR SERPINB9 CPM SIRPA NOMO1 PVALB DRAXIN CLUL1 TNFRSF9 FTCD NT5E CD28 LAYN LY6D CEACAM1 GHR ICAM5 TACSTD2 LGALS9 AFAP1 SERPINA4 PHACTR2 COL24A1 SPTLC1 CASP1 NME3 AIF1L GIT1 NSFL1C RETN SCPEP1 WNT9A SIGLEC1 DPP10 PRG3 GPRC5C PRND PTPRF INPP5D SFRP1 MPI BPIFB1 CD300A CSF3R PLAU MOCS2 MDK AHNAK DSG4 GLO1 REG1B NPHS1 S100A14 OLR1 CALB1 TOR1AIP1 CDC27 BMP10 SERPINF2 IL1R1 PSCA CST3 PTPRC APOL1 CD300LG IMPA1 APRT CALCB FCER2 HCLS1 AOC1 STAT2 CRTAM PTGR1 ERP44 ANGPTL2 CDHR5 CD200R1 ZBTB16 VSNL1 SV2A CA14 ITIH4 BRSK2 F3 IL18R1 PCDHB15 MRI1 PTK7 ATXN3 SELE ANXA5 CEACAM20 IGFBP7 MAMDC4 RET SNCG NAP1L4 IGSF3 IDO1 FCRL2 CPB1 SPRED2 PKD1 HMCN2 LYZL2 FGFR4 GPC5 NCR1 PKD2 ICAM2 ECHS1 NPC2 MAPK9 TYRP1 VEGFC OMP ST3GAL1 LYPD3 GFRA2 REEP4 CXCL16 PDGFRA MATN2 BLVRB IL18BP VSTM1 CD226 IL18 CREG1 CDH2 SPAG1 NUMB LIF NFKBIE CSF1R FCRL6 SIGLEC9 CD209 TGOLN2 PODXL2 SPRR3 HYAL1 TNFRSF6B MELTF ACP6 DNAJC6 EDIL3 EGFL7 SDCCAG8 IL4R OLFM4 STC2 LILRB2 FADD SELPLG PKN3 CEACAM8 RALB PHYKPL EPHA2 SUSD4 CDH3 FKBP1B EHD3 TIMM10 CHLSN CXCL9 LRP11 AZU1 CBLN4 ACADM TREM2 ANG TYMP IGSF8 RBPMS2 APP CD34 S100A11 EIF4G3 NINJ1 NMI WASF3 TNFSF11 C9 RRM2B RIGI LAG3 RARRES2 ANXA4 GCNT1 CFD PAMR1 F7 HAVCR1 CD274 SFTPA2 NTRK3 PDIA3 C1QTNF5 PEPD LRRC38 F2 AHSG PTPRB CRYBB1 ADAMTSL5 COLEC12 TSPYL1 COL6A3 AAMDC CTBS GIMAP8 SERPINA12 NOTCH3 CHI3L1 EPCAM PPP1R12A MGMT SLITRK1 JAM3 PIBF1 SPINT2 PTS FUT8 FABP4 GALNT2 ICAM3 SERPINI1 CASP8 PROC MCEE TADA3 TNN PRSS27 EPPK1 FIS1 VAT1 MMP3 MYO6 GART ADGRE5 MEP1A NELL1 WIF1 IGFBP2 LRRN1 LY9 CETN3 DNM1 FAM3D ECI2 SFRP4 GKN1 GIPC3 ESAM SNAP25 SEL1L NHLRC3 LDLR FLT1 DLK1 FUCA1 TFPI NPL CA12 ENO3 SEZ6L2 SIGLEC8 PLXDC2 SPESP1 FKBP7 MMP9 CCL27 IGSF21 CD84 CENPF MCAM ATRAID RSPO3 RPA2 THBS4 LRIG3 STAB2 THSD1 CDHR2 UMOD LRG1 SLAMF8 CFH AGRP CPQ IL12B LAMP3 UROD TYRO3 GZMA MSLN VNN1 FSHB TBC1D17 EGFR F11R DCC NAGA FOLR1 PODXL GBP4 TST MAD1L1 AKT3 NUDT16 CRTAC1 BTD IL5RA NID1 EGLN1 PYY MITD1 MBL2 NUCB2 TLR3 CTSF MMP8 TNFRSF8 GFRA3 PAEP VSIG2 ADIPOQ ANXA2 OSTN YOD1 LAIR2 CES1 TACC3 LRPAP1 NPTX1 CLEC4G CELA3A S100A12 OMD PSTPIP2 FST GSR GCHFR RBM17 IMMT HPGDS RTN4R ENO2 ABHD14B CHGB SPINK6 KIT CXCL14 RBP1 CSF1 PON3 GC FCN1 SSC5D DPP6 NEO1 PRSS22 NUDT5 BLMH CACYBP CES3 SSC4D AGR2 NCAM1 CNPY4 AMY2B NAGK RAB2B SUGP1 CDH15 WFDC1 TGFB1 PARK7 PACS2 LYVE1 PRKG1 PTX3 IPCEF1 HMOX1 FXYD5 CCL18 NOS3 CPOX CA6 SCN4B PRTG CD8A KRT5 DDC SPP1 CLPS SUSD5 PSAP FKBP5 CDH5 MYOC TNFRSF10C REG3G PRAP1 ADAMTS8 GGCT LCAT CPA1 ADAM15 THBD ITIH3 NPPB GZMB ARSB PIGR ANGPT2 PTPRR MPO TNR CPXM1 SH2B3 SHISA5 THY1 SH3GLB2 CCL13 CNTN1 TRIM25 LACTB2 ITGA2 GM2A LILRB4 ROBO2 CD109 IL16 PCOLCE ERN1 LILRA2 TIMP4 CD244 DPT IGFBP3 ACHE GPR37 RBP5 TOP2B CCL24 SCAMP3 TNFRSF4 TGM2 SFTPD CDH6 PF4 GPC1 ICOSLG KIAA0319 SNAP29 IGFBP1 PGLYRP2 PCDH12 TXNDC15 INPP1 DBH CPPED1 HGF ARHGEF10 IL36R BCAN TREH CTSB PLTP DOK2 APOBR TPK1 TPP1 FCRLB SULT2A1 PDIA5 NUB1 ANKMY2 BTC COL2A1 WARS1 CCS HGFAC IGFBPL1 OPLAH CLSTN2 TFRC TEF IFNAR1 PROCR CLGN PADI2 CD207 FBLN2 CES2 CLEC11A ACY1 NIT1 KITLG SERPINE1 MFGE8 CD40 CXADR TREML2 SESTD1 LILRA5 EDN1 FETUB PLA2G7 ULBP2 PLXDC1 OBP2B SULT1A1 LTA4H KLK10 ADAM12 SPON2 SIGLEC10 PLA2G10 VTI1A DNER TWF2 FN1 MIA EFEMP1 KLK7 CXCL6 CLEC1B CD5L YAP1 F2R GIPC2 PFKFB2 GSTM4 LGALS3 IDUA TNFRSF10B KRT19

Column: 12933_2025_2847_MOESM2_ESM.xlsx-Supplementary_Table_4-Unnamed_2; 12933_2025_2847_MOESM2_ESM.xlsx-Supplementary_Table_5-Supplementary_Table_5_The_number_of_overlapped_SNPs_for_each_pair_of_genes
Genes (53): DDT PGF ITGB7 CEACAM19 HYAL1 PFKFB2 OGN IGFBP6 BCAM SCARF2 CLEC4M ECM1 CA14 SCAMP3 CD209 ASPN AREG AFP IL6R FURIN KRT8 DBH CHMP1A NECTIN2 EREG DAG1 TMEM106A SPINK8 KLKB1 YOD1 VAT1 GSTT2B ACYP1 DPEP1 PKLR CELSR2 PF4 APOE SUSD2 SHISA5 FABP2 OBP2B PVR COMT PMVK ADAMTSL2 SORT1 GSTM4 FES F11 ABO PDE5A CSF1

Column: 12933_2025_2847_MOESM2_ESM.xlsx-Supplementary_Table_6-Supplementary_Table_6_Detailed_information_of_instrumental_variables_IV_in_SMR_analysis
Genes (152): F2 KLB NCAN ADAMTS8 UMOD CSF1 FGA COMT TMPRSS5 PMVK ADAMTS4 FN1 AAMDC LCN2 CHMP1A CEACAM19 TIMP2 LRIG1 EFEMP1 SPINK8 SCAMP3 DBH SDC1 LPA DLK1 SELP IL1RN FKBP5 AFP FGF5 BCAM CLEC4M IL6R OBP2B BIN2 QPCT LDLR AGRP GFRA3 CTSS LMOD1 IGFBP6 RNASEH2A PDE5A AREG SH2B3 CHLSN PF4 ADAM15 PKN3 NUDT5 ACOX1 CD164L2 COL15A1 GSTM4 FES ASGR1 FURIN CES2 THBS2 APOE RABEP1 EPHA2 ACP1 IFNGR2 ANGPTL3 PVR NFE2 PROC VAMP8 ECM1 CELSR2 CDH5 NOS3 ITGAV F2R CNTN2 LRRC37A2 HAVCR2 PARK7 APOBR ADM ARHGAP45 EXTL1 CA14 UROD YOD1 SWAP70 GIT1 OPLAH FBN2 SMAD3 SNED1 VSIG10 TGFBI FABP2 INHBC POSTN CHL1 ABO LPL MMP12 ACYP1 GSTT2B GAS6 GRK5 ITGB5 INHBB F10 LAMP1 ADAMTSL4 SCARF2 MPO NCR3LG1 F11 ITIH3 HYAL1 ASRGL1 GALNT2 ASPN CD4 TBC1D17 TCTN3 FKBP7 PROCR LXN CTSB NRP1 CDH15 COL6A3 PROS1 CSF2 SUSD2 ATRAID TNFSF12 CTSH ADAMTSL2 C1QTNF1 PCSK9 TALDO1 CD79B ERBB3 TIMD4 HYOU1 RELT NPPB NHERF2 VAT1 NECTIN2 DAG1 EREG CCDC134

Column: 12933_2025_2847_MOESM2_ESM.xlsx-Supplementary_Table_7-Unnamed_2
Genes (154): EXTL1 DAG1 NOS3 LRRC37A2 LRIG1 ERBB3 LDLR ECM1 COL6A3 SPINK8 NUDT5 KRT8 ADAMTSL2 IL6R PROS1 BIN2 CDH15 RELT PCSK9 LPA CDH5 POSTN GALNT2 APOE CLEC4M FURIN CTSH GAS6 ACOX1 CCDC134 SDC1 F2 CHLSN UROD CHL1 CTSS TALDO1 GSTT2B NCR3LG1 DLK1 TCTN3 NHERF2 LCN2 CD4 INHBC VSIG10 THBS2 SWAP70 AAMDC SH2B3 ADM F2R SCARF2 SNED1 TMPRSS5 DBH UMOD CSF1 AGRP CD79B CES2 NCAN ABO FES ITGB5 FBN2 FKBP5 NFE2 AFP F11 CELSR2 HYOU1 EPHA2 OBP2B FGA FKBP7 GFRA3 SUSD2 FABP2 NPPB CTSB IGFBP6 ITGAV SELP LPL QPCT IFNGR2 SMAD3 TIMP2 ACYP1 TNFSF12 RNASEH2A PMVK MMP12 AREG SCAMP3 F10 APOBR ADAM15 KLB CEACAM19 HAVCR2 COMT PROC EFEMP1 IL1RN INHBB RABEP1 CNTN2 FLT1 TIMD4 ACP1 VAT1 PF4 PDE5A PARK7 ASGR1 C1QTNF1 ANGPTL3 NRP1 LAMP1 LMOD1 ATRAID HYAL1 COL15A1 FGF5 ARHGAP45 ADAMTS4 OPLAH EREG GIT1 TGFBI PKN3 GRK5 NECTIN2 YOD1 ASRGL1 LXN CD164L2 PVR CHMP1A ADAMTS8 CA14 GSTM4 MPO FN1 ASPN CSF2 VAMP8 ADAMTSL4 PROCR BCAM TBC1D17 ITIH3

Column: 12933_2025_2847_MOESM2_ESM.xlsx-Supplementary_Table_8-Unnamed_2
Genes (34): ADAMTS4 FABP2 ASPN FN1 CD4 EFEMP1 IFNGR2 PROS1 F10 CDH5 TNFSF12 UROD ASGR1 EPHA2 ACP1 ABO THBS2 INHBC TMPRSS5 PROC MMP12 CNTN2 PCSK9 ADM LRIG1 ITIH3 COL15A1 COL6A3 F11 NUDT5 CCDC134 APOE IL6R IL1RN

Column: 12933_2025_2847_MOESM2_ESM.xlsx-Supplementary_Table_13-Supplementary_Table_13_Results_of_cell-specific_expression_analysis_FDR_0_05_and_logFC_1_5
Genes (10): ASRGL1 ACOX1 CD4 IFNGR2 FES GALNT2 IL6R COMT ASGR1 IL1RN

Column: 12933_2025_2847_MOESM2_ESM.xlsx-Supplementary_Table_15-Supplementary_Table_15_Results_of_the_Drugbank_and_TTD_annotated_for_the_target_genes
Genes (21): APOE FN1 CA14 FES PROS1 COMT F11 FABP2 IL6R CDH5 ACP1 PROCR IFNGR2 PCSK9 PROC EPHA2 APOBR IL1RN CD4 MMP12 F10
